Gene lists read by software from the paper's tables and supplementary files (Rummagene). Names were converted to human gene symbols, whatever the organism studied; row order is not kept.

Genes (8): MSLN, ATRX, CLU, ERBB2, TERT, MMP12, PSMA1, COL11A1
Column: jcav16p0183s1.pdf-0-gene

Genes (624): TMPRSS4, DNM1L, TRADD, PPID, PSMB1, PSME2, MAPK8, CHUK, CXCL10, SNAI2, VSIG4, S100A12, AIFM1, DKK1, PSMC5, SC5D, DAPK1, COL17A1, DFFA, IFNB1, TERT, MMP2, DAP3, PRKAR1B, PRKCQ, KLF9, DPYD, PSMA4, TRPM7, PSMD1, PLEC, NLRP1, BCL10, IFNA6, CDH1, RHOT2, IFNAR2, ANXA10, GZMA, GADD45B, XAF1, STK26, PRF1, MPG, RNASEL, RET, CTSE, ATF3, PPP3R1, SRC, DDIT3, SLC25A31, TAB3, MLKL, BBC3, TAP1, ALK, TLE1, GSTM1, DIABLO, IL18, PSMD7, MMP7, PPT1, IDH2, BNIP3, SIRT1, JAK2, PSEN2, MAPT, NEFH, TICAM2, STAT5A, OAS2, UACA, PLA2G4D, SCAF11, KRT18, PSMA1, PIK3CA, BNIP3L, OCLN, AKT1, GATA3, MYBBP1A, NAIP, CD69, BCL2L2, IRAK3, CHMP5, SATB1, IFNA21, PARP2, PRKAR2B, S100P, MMP12, IKBKB, BACH2, UBB, BCL2, PARVA, CAMK2B, SHARPIN, IFNGR1, IFNA2, HSPA4, SOCS1, PRKAR1A, APP, SQSTM1, BCL2L1, MAPK3, FAF1, CRYBA1, CD40, CASP1, ATM, VDAC2, YBX1, PSMF1, JAK3, IRF1, ALOX15, TNFRSF10A, USP10, CHMP4B, IFNA17, SIRT2, GSN, PPM1B, CAMK2G, VPS4B, TP53BP2, E2F1, MCL1, TMC5, PLCB2, BCAP31, GSDMB, YWHAH, ADD1, LAMC2, PIK3R3, ID1, NLRP9, CTH, CSF2RB, ENDOG, CASP2, PAK1, BAX, CARD8, BRCA1, NLRC4, PYGL, TRIM29, PSMC2, SDR16C5, TXNIP, JUN, IL1B, IFNA13, PSMC6, IRAK4, IFNGR2, EBP, PARP14, TNFRSF10D, IFNA4, NLRP7, APPL1, GPX4, GSDMD, GLUD1, GCH1, UNC5A, C1QBP, BCL2L11, PSMD13, CHMP4C, EMP1, PPP3CB, JAK1, AXL, PSTPIP2, RIPK3, MAP3K14, PSMD4, CEACAM6, MADD, JMJD7-PLA2G4B, PPP2R5B, CYLD, CLDN18, ITGA2, ENDOD1, NLRP6, CDK1, PLA2G4F, TNFSF10, TLR3, PIK3R2, EIF2AK2, ARHGAP10, TARDBP, CHMP1B, PLAC8, TP53, VIM, CHEK2, STAT2, MEFV, GAS2, TJP2, PYGB, CHMP4A, NMT1, PLK1, ERBB2, CHMP2B, MYC, PSMB5, BAP1, PEA15, PSMC3, KLK7, PYCARD, BEX1, CTNNB1, SLC20A1, DCX, TSPO, CHMP7, IDH1, DCC, FASLG, FEZ1, LMNB1, ELANE, PTK2, DSG1, LCN2, CASP5, TAB2, NTRK2, IFNA1, IFNA10, CDKN1A, GABRP, UNC5B, IFI44L, PIK3CD, DAPK3, PLA2G4B, PSMB10, TLR9, TRIM11, NEDD9, IFNA7, CAV1, CCND1, ANXA3, HMGB2, MTOR, APC, PSMA7, KRT17, TFDP2, TP73, MUC17, TRAF5, PSMB11, PRKACG, ANKRD13C, MMP1, CD38, XIAP, RELA, BIK, PSMA6, ERBB3, CASP9, VPS4A, YWHAZ, YWHAQ, TIMP2, SFTA2, NFKB1, IRAK1, IL6, PSMB4, HMGB1, PLA2G4E, TNFRSF12A, PDCD4, VHL, KIF1A, OPA1, IGFBP6, IL3RA, IRF2, MYCN, RPS27A, KRT6A, YWHAE, PIK3R5, HMOX1, AIM2, TP63, AKT2, SULT1B1, IER3, PSMD14, IRF3, HGF, IRF9, YWHAB, PARP1, TNFAIP3, PKP1, BID, IL1A, PSEN1, TNS4, NTRK1, TNF, RNF103-CHMP3, BRMS1, DDX60, OTULIN, APIP, DCN, GPX3, LGR5, CHMP1A, IFNAR1, DAP, HAT1, TNR, CLSPN, CREBBP, LY96, PPP3CA, TNFRSF21, TNFRSF10B, SAA1, UBC, PSMD11, PIK3R1, DYNLL2, AVPR1A, EREG, LUM, F2, FDXR, NOD2, CHMP3, ANKRD22, SPATA2L, STAT4, PRKAR2A, EGFR, TIRAP, BRAF, MAPK10, CAMK2D, GNA15, PCSK1N, TJP1, PSMD3, STAT5B, IFNA14, PANX1, FLT3, TRAF2, LMNA, CDKN1B, EXOG, HSP90AB1, GSDMA, TNFRSF10C, IGF2R, CLU, PSMB7, SLC6A14, GSDME, STUB1, MSLN, CRADD, ARL14, CASP6, PARP4, BMP2, SPTAN1, SIRT3, MAGED1, HDAC9, ACSL5, PTRH2, NFKBIA, PDGFRB, FTH1, CHGA, PSMA5, PPIA, SLC25A6, IFNG, NFS1, IPMK, MAPK1, LEF1, AIFM3, PAK2, ITPK1, GLUL, CHP1, CYBB, SOD2, STAT6, PGAM5, ITGA5, TGFB2, PSMB9, HSP90AA1, ENO2, MYD88, ITGB1, SAT1, BOK, CHMP6, PLA2G4C, CDH3, MAPK7, IL1RN, ZBP1, TLR4, PRKCD, CYP2C18, TSC1, CHP2, ADAR, MAP3K7, PSMD6, SLC25A4, PPP3R2, CCND2, CAPN2, CDK2, GALNT5, COL11A1, DBNL, H1-0, AGR2, PSME3, IFI27, TSPAN1, TGFBR3, DSG3, BIRC3, PDK4, RIPK1, PLEK2, IFITM3, TICAM1, FADD, CASP7, BTG2, IL1RAP, FUNDC1, S100A8, CASP4, BAD, PSMA2, PSMD2, BGN, USP22, STK24, STAT1, PMAIP1, USP21, NLRP3, CDKN2A, AKT3, DAPK2, PSMB8, RNF31, PSMB6, KPNB1, WEE1, SIK1, IL33, CCNA1, RBCK1, GPX1, CEACAM5, PSMD10, SOD1, NLRP12, APAF1, ACIN1, ROCK1, TFDP1, PSMA8, FAS, HSPB1, PLCG1, PLA2G4A, TSC2, SPATA2, LAMB3, CD14, PSME1, PPP3CC, IL1R1, PSMD8, BAK1, CFLAR, NLRP2, ATRX, ISG20, CXCL5, SLC39A7, PSMD5, MET, PSMB2, IFNA8, NOTCH1, SFN, STK11, PRKACB, GSR, DNAJC3, IFNA5, PSMB3, BTG3, OMA1, KRT19, BMX, ANKH, IFNA16, CASP10, TNFRSF1A, CD2, ETF1, TOP2A, LAMA3, TIMP3, DSP, MAPK9, KPNA1, PIK3CG, EGR3, GPRC5A, ANLN, RARA, PSMC1, AVEN, SMAD7, PSME4, RETSAT, GPR87, MGMT, LIPH, CD44, CDC25B, DFFB, FNTA, RIGI, GZMB, PARP3, ZNF304, ITGB6, CASP8, SERPINB5, TYK2, BMF, IGF1, PYGM, BCL2L10, RHOB, DSG2, GLUD2, GUCY2D, CASP3, PRKX, PSMA3, PLAT, STAT3, DNAJA1, BIRC2, CAMK2A, IRAK2, SLC25A5, PSMC4, IKBKG, IL3, GSDMC, SLPI, VSIG1, KRT7, NOD1, YWHAG, GADD45A, FTL, TIMP1, LGALS3, DYNLL1, SMPD1, VDAC1, PIK3CB, VDAC3, F2R, CAPN1, ANXA1, DNMT1, UBA52, PPP1R13B, PSMD12, CYCS, TNFRSF1B, NGF, PRKACA, PSMD9, CHMP2A
Column: jcav16p0183s2.csv--V1

Paper: PMC11660136
